Gene lists read by software from the paper's tables and supplementary files (Rummagene). Names were converted to human gene symbols, whatever the organism studied; row order is not kept.

Genes (5): HLA-DQB1 HLA-DQA1 HLA-DPA1 HLA-DRB1 HLA-DPB1
Column: Table_1.xlsx-Table_S9B-Table_S9B_HLA_class_II_allele_frequencies_in_control_EUR_individuals

Genes (15): HLA-G GAPDH GUSB TAP2 HLA-A HLA-E RPL13A HLA-C HLA-B HLA-F YWHAZ B2M TAP1 PPIA HMBS
Column: Table_1.xlsx-Table_S14A-Table_S14A_List_of_Taqman_assays_and_amplicons

Paper: PMC10839790
